Source: Rummagene, which extracts columns of genes from supplementary tables. Genes are given as human symbols even where the study used another organism, and not in the table's order.

Genes (50): ACAD11, AHNAK, AIF1L, ALDH7A1, C11orf96, CLMB, COL1A2, COL3A1, COL4A1, COL4A2, COL6A2, DERA, DKK3, DUOXA1, EGFL7, EPHX1, FN1, FSD1L, GLI4, GPR27, HAUS1, HOOK3, IGFBP7, ITGA5, NES, NHERF2, NID1, NOTCH3, NUPR1, OAS3, PA2G4, PECAM1, PGF, RBBP9, RGS5, RNASE1, RNF157, SELENOP, SERPINF2, SF3A2, SH3BGRL2, SMG9, SNED1, SPARC, TIMP2, TMEM181, TMEM204, TUBB6, VIM, ZBED1
Column: 13073_2026_1814_MOESM3_ESM.xlsx-Robust_NMF_Programs-aCPP_08_rank2-12_run7_7; 13073_2026_1814_MOESM3_ESM.xlsx-Remaining_Robust_NMFs-aCPP_08_rank2-12_run7_7

Genes (50): ANXA1, ARRDC3, BTG2, CAVIN1, CCN1, CCN2, CDKN1A, CEBPB, CEBPD, CNN2, CSRNP1, CTNNAL1, CXCL14, DNAJB1, DUSP1, F3, FAT1, FLNA, FOSB, GADD45A, GDF15, HSPH1, IER2, IER3, JUN, JUNB, JUND, KLF10, LMNA, MAP2K3, MCL1, MIDN, NAB2, NEDD9, NR4A1, NR4A3, PER1, RGS2, SAT1, SERTAD1, SQSTM1, STK38L, TIMP3, TNFRSF12A, TPM1, TSC22D2, UGDH, VCL, ZFP36, ZYX
Column: 13073_2026_1814_MOESM3_ESM.xlsx-Robust_NMF_Programs-aCPP_09_rank2-12_run3_1

Genes (50): AGRN, ARFGAP1, ARHGEF1, ATN1, BST2, CCDC175, CDH23, CDK18, COL1A1, COL6A2, DAAM1, DGKE, DUSP6, EBF4, EMX2, ENO2, EXOC7, FKBP10, GGA2, GNB3, IFI6, INF2, LRP8, LZTS3, MARK3, MAT2A, MATCAP1, MYO15B, NFATC4, NINL, PAXBP1, PCBP3, PCSK6, PDE6B, PDXK, PLCXD1, PXDN, RNF213, SHC1, SLC1A7, SLC29A4, SLC2A1, TIA1, TRAPPC12, TRIM25, UBR4, ULK1, UVSSA, WSB1, ZFYVE28
Column: 13073_2026_1814_MOESM3_ESM.xlsx-Robust_NMF_Programs-aCPP_09_rank2-12_run3_3; 13073_2026_1814_MOESM3_ESM.xlsx-Remaining_Robust_NMFs-aCPP_09_rank2-12_run3_3

Genes (50): ANP32E, BNIP3L, CD74, CHODL, CLU, EEF2, ELK1, ENO1, ENPP2, ERICH2, F5, FBLN1, FGF14, GLUL, GPC3, H1-10, HNRNPR, LAMB1, LEF1, MDK, MT-ATP6, MT-CO2, MT-CO3, MT-CYB, MT-ND1, MT-ND2, MT-ND3, MT-ND4, MT-ND4L, MT-ND5, MT-ND6, NEUROG1, NNAT, NRAS, OLFM1, PCSK1N, PCSK2, RACK1, RTN1, S100B, SLC17A8, SPARC, TMEM158, TMSB10, TMSB4X, TPPP3, TSPAN11, TWIST1, WIF1, ZIC5
Column: 13073_2026_1814_MOESM3_ESM.xlsx-Robust_NMF_Programs-aCPP_09_rank2-12_run9_3

Genes (49): ADM, ADSS1, ANKRD37, AQP1, ARRDC3, BHLHE40, CDK18, CGNL1, COXFA4L2, DDIT4, DUSP4, ENO2, EPO, ERO1A, ETS2, GNA14, HILPDA, HSD17B14, IER3, IGFBP5, KDM3A, LOXHD1, LPCAT1, MAP3K3, NDRG1, NKD2, NXPH4, P4HA1, PABIR2, PDK1, PFKFB4, PFKP, PGF, PIP5K1C, PNCK, POU2AF1, PTGR3, RORA, SLC23A2, SLC2A1, SLC30A10, SLC5A3, SLC6A8, SNAPC1, STC1, ULK1, UNC5B, VEGFA, ZFYVE21
Column: 13073_2026_1814_MOESM3_ESM.xlsx-Robust_NMF_Programs-aCPP_09_rank2-12_run10_5

Genes (50): APOD, CHI3L1, CLDN5, CLU, COL5A3, CRYAB, CYB5R5, DCN, EFEMP1, F5, FABP5, FADS1, GJA1, GLUL, GMNC, GPNMB, GPX3, HSPB8, HVCN1, IGFBP7, IRS1, ITPR1, MATN2, MFRP, MSX1, MT-CYB, MT-ND1, MT-ND2, PCDH17, PCSK1N, PDK4, PLPP5, PPP1R12B, RHOB, RSAD2, S100A16, SFRP1, SLC16A6, SLC47A2, SLC5A5, SOD2, SOSTDC1, SPARC, SPARCL1, STOM, TGFBI, TNFSF13, TOLLIP, TRMT9B, WFIKKN2
Column: 13073_2026_1814_MOESM3_ESM.xlsx-Robust_NMF_Programs-aCPP_09_rank2-12_run10_9

Genes (50): AGBL4, AKNA, ARGLU1, C6orf118, CCNO, CDK14, CFAP157, CFAP43, CFAP44, CFAP47, CFAP52, CFAP73, CFAP96, CIBAR2, CIMAP1B, COL5A3, DLEC1, DNAAF1, DNAH11, DYNLT4, EID3, FSD1L, GPC1, IFT172, IQCH, LRP1B, MAPK15, MDH1B, MDM4, NRG1, PILRB, PLIN4, POU2AF1, POU5F1B, PRR22, RIC3, ROPN1L, SPAG8, SYNE1, TEKT2, TMEM232, TRMT9B, TTLL9, TUBGCP6, ULK4, VWA3A, WWOX, ZBBX, ZIM2, ZMAT1
Column: 13073_2026_1814_MOESM3_ESM.xlsx-Robust_NMF_Programs-aCPP_09_rank2-12_run12_8

Genes (50): ALDH16A1, ATAD2, BRCA1, CCNB1, CCNB2, CDKN2C, CDT1, CENPF, CENPI, CENPM, CENPU, CENPW, CEP85, CKAP2, DIAPH3, ECT2, EZH2, FANCA, FANCI, H1-2, H1-3, H1-5, H2BC3, H4C3, HELLS, HMGB2, HMMR, KIF20B, KIF2C, LMNB1, LMNB2, MIS18BP1, MKI67, MXD3, NCAPG, NEURL1B, NUSAP1, PRC1, PSRC1, PTTG1, SMC4, SPAG5, SPC24, TACC3, TOP2A, TPX2, UBE2C, UBE2T, UHRF1, ZWINT
Column: 13073_2026_1814_MOESM3_ESM.xlsx-Robust_NMF_Programs-aCPP_09_rank2-12_run12_10

Genes (50): AHNAK2, ATF3, BGN, BMP4, BPIFB4, BTG2, C1R, C1S, CCN1, CFB, CHI3L1, CLU, COL1A1, COL4A3, COL4A4, COL8A2, CRYAB, CTHRC1, DUSP1, EFEMP1, FOSL2, FZD8, HPD, HSPB8, IFI27, IGFBP7, JUNB, LEFTY2, LGALS1, LRP1, LTBP2, MFAP4, MXRA8, MYOF, NFIX, NR4A1, NUAK1, PMEPA1, PTGDS, RUNX1, S100B, SAT1, SCNN1A, SERPING1, STEAP3, TAGLN, TFPI2, TGFB3, TIMP2, VMP1
Column: 13073_2026_1814_MOESM3_ESM.xlsx-Robust_NMF_Programs-aCPP_10_rank2-12_run4_3

Genes (50): ABAT, ABHD2, ANK3, APLP1, ATP13A4, BICDL1, BMF, CACNA1H, CACNA2D4, CLSTN2, COL17A1, COL2A1, CRACR2B, EPPK1, FBN3, FGFR2, GDE1, GJA1, GLI3, GREB1, HAPLN3, HOXD4, IGFBP5, LBX2, LHX2, LRATD1, LRP1B, LRRN1, LYPD6B, MGAT5, MUC15, NCCRP1, NELL2, NKAIN4, NPHS1, PCOLCE, PCSK2, PDGFA, PDGFC, PLEKHG2, PRND, RDH10, SLC38A1, SLC38A11, SLC8A1, ST8SIA2, STRA6, SYT1, TMTC1, UCHL1
Column: 13073_2026_1814_MOESM3_ESM.xlsx-Robust_NMF_Programs-aCPP_10_rank2-12_run6_1; 13073_2026_1814_MOESM3_ESM.xlsx-Remaining_Robust_NMFs-aCPP_10_rank2-12_run6_1

Genes (50): ANLN, CCNB1, CDC25B, CDK1, CENPM, CKAP5, DTYMK, ECT2, EZH2, FANCA, FANCI, H1-2, H1-4, H1-5, H2AX, H4C3, HELLS, HMGB2, KIF22, KIF23, KNTC1, KPNA2, LMNB1, LMNB2, MCM2, MCM4, MKI67, MYBL2, NCAPD2, NCAPG2, NDE1, NUSAP1, PCNA, POLE, PRC1, RRM1, SMC4, SPAG5, TMPO, TOP2A, TPX2, TUBA1B, TUBB, TYMS, UBE2C, UHRF1, WDR62, ZGRF1, ZNF850, ZWINT
Column: 13073_2026_1814_MOESM3_ESM.xlsx-Robust_NMF_Programs-aCPP_10_rank2-12_run6_2

Genes (50): AHR, ALDH1A3, ANKRD1, C19orf33, CALD1, CCKAR, CCN1, CCND2, COL16A1, COL17A1, DLX5, ECE1, EDN2, EOGT, FOSL2, GBGT1, HTRA1, IER2, IGF1, ITGAV, ITGB8, KIF26B, LMO2, LOX, LRIG3, LTBP4, MCTP2, MFAP4, MFGE8, MINAR1, NABP1, NUAK1, PALLD, PGM2L1, PHLDB1, PLEKHH2, PMEPA1, PMP22, PRSS23, RBMS1, RELN, RGL1, RGS6, RUNX1, SKIL, TGFB3, TIGAR, TNS3, UACA, ZFP36
Column: 13073_2026_1814_MOESM3_ESM.xlsx-Robust_NMF_Programs-aCPP_10_rank2-12_run9_4

Genes (50): ABCA1, ADM, ATF5, BHLHE40, CA9, CEBPG, COXFA4L2, DDIT3, DDIT4, DNAJB9, EGLN3, EMP3, ENO1, ENO2, ERO1A, FTL, GADD45A, HERPUD1, HEXIM1, HK2, HSP90AA1, HSP90B1, HSPA5, HSPB1, HSPH1, HYOU1, ITGA3, KDM3A, MTHFD2, NDRG1, P4HA1, PDE4C, PDK1, PFKFB3, PGF, PIM3, PPP1R15A, PTX3, SLC2A1, SQSTM1, STC2, TFRC, TMEM158, TNFRSF10B, TRIB3, TXNRD1, VEGFA, XPOT, YWHAG, ZFAND2A
Column: 13073_2026_1814_MOESM3_ESM.xlsx-Robust_NMF_Programs-aCPP_10_rank2-12_run9_9

Genes (50): AHR, AK6, BBLN, BEX1, BTG1, CRABP2, CSTB, CTXN1, DIRAS3, EEF1G, FBL, FN1, GSTP1, H1-10, HOMER3, HOXA13, ID1, ID3, IGFBP2, IGFBP4, ITM2C, KRT8, LAPTM4B, LY6E, MDK, MT-ATP6, MT-CO2, MT-CO3, MT-CYB, MT-ND1, MT-ND3, MT-ND4, MT-ND4L, MT-ND5, MT-ND6, PAFAH1B3, PCP4, PEG10, RAB13, RACK1, RNF7, S100A13, SNRPB, SPARC, TIMM8B, TMSB10, TMSB4X, TUBB, VIM, ZFP36L2
Column: 13073_2026_1814_MOESM3_ESM.xlsx-Robust_NMF_Programs-aCPP_10_rank2-12_run10_10

Genes (50): ADTRP, ATP2B2, BAIAP2L2, CCDC198, CDH16, CLTRN, COL27A1, CYP2W1, CYP3A5, ELF3, EZR, GLYCTK, GPD1, HIP1R, HMGCS2, HMOX1, HNF1A, HPN, HSPA12A, IDH1, IDH2, KIF12, LAMA1, MFAP3L, MFRP, MTCL1, NPNT, PBLD, PDZK1, PKHD1, PLA1A, PLCB4, PTK2B, PTPRZ1, RAB17, RGR, RMND1, S100A14, SEMA3C, SERPINA1, SFRP5, SLC22A8, SLC40A1, SLC4A10, SLC4A4, SORBS2, TESC, TMEM37, TMEM74B, TRPV4
Column: 13073_2026_1814_MOESM3_ESM.xlsx-Robust_NMF_Programs-aCPP_10_rank2-12_run11_2; 13073_2026_1814_MOESM3_ESM.xlsx-Remaining_Robust_NMFs-aCPP_10_rank2-12_run11_2

Genes (50): BBLN, BEX1, BTG1, CCDC85B, CRABP2, CSTB, CTXN1, DIRAS3, EEF1G, ENO1, FBL, FN1, GSTP1, H1-0, H1-10, HOMER3, ID1, ID3, IGFBP2, IGFBP4, ITM2C, KRT8, LAPTM4B, LY6E, MDK, MT-ATP6, MT-CO2, MT-CO3, MT-ND3, MT-ND4, MT-ND4L, MT-ND6, PAFAH1B3, PCP4, PEG10, PFDN2, RAB13, RACK1, RNF187, RNF7, S100A13, SERPINH1, SNRPB, SPARC, TIMM8B, TMSB10, TMSB4X, TUBB, VIM, ZFP36L2
Column: 13073_2026_1814_MOESM3_ESM.xlsx-Robust_NMF_Programs-aCPP_10_rank2-12_run11_8

Genes (50): A2M, AIF1, APOE, BCAT1, C1QA, C1QB, C1QC, CD14, CD163, CD68, CD74, CEL, COL1A2, COL6A3, CTSB, CTSZ, CXCR4, FCER1G, FCGR3A, FDXR, FOXD4L5, G0S2, HBA2, IER3, ITGAX, KCTD12, LAPTM5, LSP1, LYZ, MAF, MT-ATP6, MT-CO2, MT-CO3, MT-CYB, MT-ND1, MT-ND2, MT-ND3, MT-ND4, MT-ND4L, MT-ND5, MT-ND6, MYL9, PLAUR, RGS1, S100A9, SLC11A1, SPI1, SPP1, SRGN, USP17L15
Column: 13073_2026_1814_MOESM3_ESM.xlsx-Robust_NMF_Programs-aCPP_10_rank2-12_run12_5

Genes (50): ABL2, ACTN1, ANXA1, ANXA2, CALD1, CAVIN1, CCKAR, CCN1, CCN2, CDKN2B, CORO1C, CRYAB, CTHRC1, EDN2, EFEMP1, ELN, EMP1, ENAH, ERRFI1, EVA1A, FBLN5, FLNC, GDF15, HMOX1, LIF, LOX, LOXL1, LTBP2, MAP2K3, MFGE8, NEDD9, NES, PALLD, PDLIM3, PHLDB2, PLK3, PRUNE2, S100A6, SLC4A7, SPARC, STK38L, TAGLN, TGFBI, THBS1, TIMP2, TIMP3, TM4SF1, VIM, VMP1, WEE1
Column: 13073_2026_1814_MOESM3_ESM.xlsx-Robust_NMF_Programs-CPC_01_rank2-12_run6_1

Genes (50): ANKRD37, AP1S2, ARRDC3, BHLHE40, CA12, CAVIN1, CHI3L1, DDIT4L, EMP1, ETS2, FGFR1, FLNC, FTH1, GPNMB, HILPDA, HMOX1, IL13RA2, ITGA3, ITPR3, LIPG, MEST, NABP1, NDRG1, NRG1, NXN, OCIAD2, PFKFB3, PMCH, PNCK, PTK2, PTX3, S100A10, S100A6, S1PR3, SLC15A4, SLC2A1, SLC35G2, SLC4A7, SLC5A3, SLC6A8, SPARC, SPNS2, SYNM, TIMP3, TMSB4X, TRIB2, TXNRD1, VEGFA, VIM, ZFP36L1
Column: 13073_2026_1814_MOESM3_ESM.xlsx-Robust_NMF_Programs-CPC_01_rank2-12_run7_4

Genes (50): ADAM33, ADAMTS9, ASCC3, ATP13A4, BCAT2, BICD1, CCDC136, CCNT2, CHD5, CHORDC1, COL27A1, COL9A3, CYP4F12, DNAJA4, DNAJB1, DNM1, EGR1, ENOSF1, FGFR2, FOS, GPCPD1, HIF3A, HSP90AA1, HSPA1A, HSPA1B, HSPA8, HSPB1, HSPD1, HSPE1, HSPH1, IFITM10, IGSF9B, JUN, KIF5C, MCL1, PABPC1L, PAGR1, PAN2, PNISR, PRRT2, PRTG, RBM6, ROBO3, SERPINH1, TNK2, TRPS1, UNK, WHRN, ZFAND2A, ZMAT1
Column: 13073_2026_1814_MOESM3_ESM.xlsx-Robust_NMF_Programs-CPC_01_rank2-12_run7_7

Genes (50): ADAM28, ALDH1A1, BCL6, BGN, BPIFB4, BTG2, C3, CCN2, CD44, CDH11, CEBPD, CFB, CLU, COL3A1, COLEC12, DCN, DUSP1, FOS, FOSB, FOSL2, FRZB, GAS1, ID4, JAG1, JUNB, KLF9, LEMD1, LIFR, MGP, MMP2, NR4A1, NR4A2, NR4A3, NRP1, NTRK3, PCOLCE, PENK, PHLDA1, PIK3R1, PRRX1, RHOB, RIN2, SAT1, SERPINA3, SETBP1, SNCAIP, SOCS3, SPRY1, STOM, ZFP36
Column: 13073_2026_1814_MOESM3_ESM.xlsx-Robust_NMF_Programs-CPC_01_rank2-12_run9_7

Genes (50): APOE, CA2, CD163, CD74, CPE, CST3, CTSH, DDIT4, EMCN, FTH1, GPNMB, HBA2, HBB, HCLS1, IGFBP4, ITM2C, KCTD12, MAP1B, MT-ATP6, MT-CO2, MT-CO3, MT-CYB, MT-ND1, MT-ND2, MT-ND3, MT-ND4, MT-ND4L, MT-ND5, MT-ND6, PAFAH2, PCOLCE, PCP4, PCSK2, PLPBP, PLTP, PMCH, PMEL, RNASE1, S100A6, SELENOP, SERPINF1, SLC13A4, SPARC, SPP1, TGFB2, TMSB4X, TYR, UGT2A1, VDAC1, WFIKKN2
Column: 13073_2026_1814_MOESM3_ESM.xlsx-Robust_NMF_Programs-CPC_01_rank2-12_run10_6

Genes (48): ANLN, ASF1B, BORA, CDK1, CDT1, CENPI, CENPM, CENPW, CHEK2, CPAP, DEPDC1, ECT2, EME1, EZH2, FAM111B, FANCA, FANCI, FIRRM, GEN1, H1-3, H1-5, H2AX, HELLS, IQGAP3, KIF22, KIF2C, KIFC1, LMNB1, MKI67, NCAPG, NDC80, NSD2, NUSAP1, PCLAF, PRC1, RECQL4, SANBR, SHCBP1, SMC4, SPAG5, TACC3, TOP2A, TRAIP, TYMS, UBE2C, WDR90, ZNF724, ZWINT
Column: 13073_2026_1814_MOESM3_ESM.xlsx-Robust_NMF_Programs-CPC_01_rank2-12_run12_6

Genes (49): CCNO, CFAP157, CFAP43, CFAP46, CFAP54, CFAP70, CFAP96, CIMAP1B, CIMAP3, COL5A3, COL9A1, DLEC1, DNAAF1, DNAH9, DNAI1, EFHC1, FBLN1, FOLR1, FOXJ1, GALNT11, HOATZ, IGFBP7, ITGB8, KCNJ13, MAPK15, MED12L, MFRP, NT5DC1, PDE5A, PLTP, PROM1, RSPH1, SFRP1, SLC13A4, SLC16A12, SLC23A2, SLC2A12, SLC5A5, SLC7A6, SPAG17, SPAG8, SPMIP6, STRIP2, SYNE1, TPPP3, TRMT9B, TRPM3, ULK4, VWA3A
Column: 13073_2026_1814_MOESM3_ESM.xlsx-Robust_NMF_Programs-CPC_01_rank2-12_run12_12

Genes (50): BUB1, CCNB1, CDC25B, CDCA8, CDK1, CENPE, CENPF, CENPI, CENPU, CEP55, CIT, CKAP2L, CKAP5, DLGAP5, ESPL1, FANCI, FOXM1, H1-2, H1-3, H1-5, H2AX, HJURP, HMGB2, INCENP, IQGAP3, KIF11, KIF14, KIF20B, KIF23, KIF2C, KIFC1, MKI67, MYBL2, NCAPD2, NCAPG, NDC80, NDE1, NUSAP1, PRC1, RRM2, SMC4, SPAG5, SPC25, TACC3, TOP2A, TPX2, TROAP, TUBB4B, UBE2C, ZWINT
Column: 13073_2026_1814_MOESM3_ESM.xlsx-Robust_NMF_Programs-CPC_02_rank2-12_run9_2

Genes (50): AHCYL2, AKAP14, ATP2B3, CCDC13, CDC20B, CEP83, CFAP157, CFAP251, CFAP43, CFAP52, CFAP54, CFAP61, CFAP96, COL9A1, DNAAF1, DNAH6, DNAI1, DNALI1, ENPP2, FHAD1, FOLR1, GALNT11, MAPK15, MAPK4, MFRP, MOK, MSX1, MT-CO3, PDK4, PPP1R1B, RGS3, RSPH1, SAXO2, SFRP1, SLC13A4, SPAG17, SPAG8, SPATA17, SPEF2, SPMIP6, STRIP2, TEKT2, TRMT9B, TTLL9, TTR, UBXN10, UBXN11, VWA3A, WWOX, ZBBX
Column: 13073_2026_1814_MOESM3_ESM.xlsx-Robust_NMF_Programs-CPC_02_rank2-12_run10_10

Genes (50): AQP1, ARRDC3, B2M, BHLHE40, BST2, C1R, CEBPD, CMPK2, DDIT4, DDX60L, ELN, GPR155, HELZ2, HERC5, HERC6, IFI27, IFI44, IFI44L, IFI6, IFIH1, IFIT1, IFIT2, IFIT3, IGFBP7, ISG15, LGALS3BP, LGALS9, LY6E, MX1, NUPR1, OAS1, OAS2, OAS3, PARP14, PLVAP, PNCK, PTGDS, RIGI, RNF213, RSAD2, RUFY4, SLC6A8, SP100, STAT1, STAT2, TAP1, UBE2L6, USP18, WSCD2, XAF1
Column: 13073_2026_1814_MOESM3_ESM.xlsx-Robust_NMF_Programs-CPC_02_rank2-12_run11_9

Genes (50): ATF3, BHLHE40, BTG2, CCN1, CCN2, CDKN1C, CPEB2, EGR2, EPAS1, ETS2, F3, FOSB, FOSL2, GADD45B, GEM, GPCPD1, HOMER1, JUNB, JUND, KLF10, KLF6, LMNA, MAFF, MAP2K3, MAT2A, MMP10, NAB2, NEDD9, NFKBID, NR4A1, NR4A2, NR4A3, NUAK2, PER1, PRMT9, RASSF3, RCAN1, RND3, SLC20A1, SPRY2, THBS1, TIMP3, TNFAIP3, TNFRSF12A, TPM1, TRIB3, UAP1, USP36, VPS37B, ZFP36
Column: 13073_2026_1814_MOESM3_ESM.xlsx-Robust_NMF_Programs-CPC_02_rank2-12_run12_10

Genes (50): ABCC5, CCN1, CCN2, CTNNAL1, DDIT3, DUSP1, EPAS1, ERRFI1, ETS2, ETV3, FAT1, FOSB, GADD45A, GADD45B, HES1, HKDC1, IER3, IFRD1, JUNB, KDM6B, KLF10, KLF6, LDLR, LMNA, MAP2K3, MAP3K14, MAP7D1, MCL1, MIDN, NAB2, NFKBIZ, PER1, PIM3, PLK3, PSME4, RABGEF1, SAT1, SLC20A1, SQSTM1, TGIF1, THOC6, TIMP3, TNFRSF12A, TUFT1, UAP1, UBC, VMP1, VPS37B, ZFP36, ZYX
Column: 13073_2026_1814_MOESM3_ESM.xlsx-Robust_NMF_Programs-CPC_03_p_rank2-12_run4_2

Genes (50): ABCA4, ADAMTS9, BCO1, CDH23, CELF3, CNTN3, COL21A1, COL4A3, CRACR2B, DMBX1, EDAR, EMX2, FGFR2, FGFR3, FRMD4A, GNB3, GRIK1, HERC6, HIF3A, HTR2C, IGSF9, ITGB8, KCNJ13, KLHDC2, LAMB1, LGI1, MYCN, NEUROG1, NR2F1, OTX2, PALMD, PCDH18, PDLIM7, PEG3, PLPPR5, REC8, SAMD3, SESN3, SLC1A7, SLC38A11, SLC4A5, SLC8A1, SMIM36, SULF1, TACR3, TMTC2, TULP1, TXNIP, VWA5B1, ZMAT1
Column: 13073_2026_1814_MOESM3_ESM.xlsx-Robust_NMF_Programs-CPC_03_p_rank2-12_run6_6; 13073_2026_1814_MOESM3_ESM.xlsx-Remaining_Robust_NMFs-CPC_03_p_rank2-12_run6_6

Genes (50): ADSS1, AFF1, ANKRD37, AQP1, CA12, CALCOCO1, CD47, CDK18, CGNL1, COX6B2, ENO2, EPHA8, ERO1A, FRZB, FSTL1, GRIA2, HERC3, HILPDA, HSD17B14, INF2, ITPR1, LAYN, LDLRAP1, LRP8, NABP1, NDRG1, OTUD3, PCSK6, PDE6B, PDK1, PDXK, PFKFB3, PFKP, PGF, PLCXD1, PNCK, PPFIA4, PROM1, RDH13, SETBP1, SLC23A2, SLC2A1, SLC30A10, SLC6A15, SLC6A8, SPAG4, SPRY1, TESC, TFRC, VEGFA
Column: 13073_2026_1814_MOESM3_ESM.xlsx-Robust_NMF_Programs-CPC_03_p_rank2-12_run7_3

Genes (49): ADPRS, AKAP14, ARMC3, C6orf118, CCDC40, CCNO, CFAP100, CFAP210, CFAP251, CFAP44, CFAP45, CFAP47, CFAP54, CFAP73, CFAP74, CFAP96, CFAP99, DMXL2, DNAAF11, DNAI1, DOC2A, DRC1, DYNC2H1, FOXJ1, IQUB, IZUMO4, LAMB1, MAPK10, MAPK15, NAV3, ODAD1, RFX2, RIBC2, RPGR, RPP38, RSPH1, SERPINI2, SPAG8, SPEF2, TEKT2, TP73, TPPP3, TTLL10, TTLL9, UBXN10, UBXN11, VWA3A, VWA5B1, WDR97
Column: 13073_2026_1814_MOESM3_ESM.xlsx-Robust_NMF_Programs-CPC_03_p_rank2-12_run9_9

Genes (50): ABCC5, BEST1, BHLHE40, BST2, CCDC194, CCKAR, COL9A3, DDX60L, ELN, GRIA2, HERC5, HERC6, IFI27, IFI6, IFIH1, IFIT1, IGFBP7, IQSEC3, IRF7, ISG15, ITGA6, LGALS3BP, MAP3K8, MX1, OAS1, OAS2, OAS3, PLSCR1, PLVAP, PTK2B, RDH5, RHOU, RIGI, RNF213, RSAD2, SERPINF1, SERPINF2, SHFL, SIAH1, SLC13A4, SLC6A13, SNED1, STAT1, TFCP2L1, TRIM22, TRIM25, TRMT9B, TXNDC11, WFIKKN2, XAF1
Column: 13073_2026_1814_MOESM3_ESM.xlsx-Robust_NMF_Programs-CPC_03_p_rank2-12_run10_3

Genes (50): ADRA2C, APOE, APRT, AURKAIP1, CD63, CLDN5, COA7, CRABP2, CST3, CTXN1, ENO1, GLUL, GNB3, H3-3A, IFI6, IGFBP5, ISG15, ITM2C, KCNJ13, KCTD12, KLK11, LBH, LGALS3BP, LRATD2, MARCKS, MARCKSL1, MT-ATP6, MT-CO2, MT-CO3, MT-CYB, MT-ND1, MT-ND2, MT-ND3, MT-ND4, MT-ND4L, MT-ND5, MT-ND6, NDUFAF8, NHERF1, NR2F1, PCSK1N, POLR2L, SERPINF1, SFRP5, SMDT1, SPARC, TMSB10, TMSB4X, TTR, ZNF664
Column: 13073_2026_1814_MOESM3_ESM.xlsx-Robust_NMF_Programs-CPC_03_p_rank2-12_run11_1

Genes (50): ATF3, BAG3, BTG2, CBX4, CCN1, CCN2, CHORDC1, CRYAB, DDIT3, DNAJA1, DNAJB1, DUSP1, DUSP2, EGR1, FOS, FOSB, H3-3B, HSP90AA1, HSP90AB1, HSPA1A, HSPA1B, HSPA4L, HSPA5, HSPA6, HSPA8, HSPB1, HSPD1, HSPE1, HSPH1, ID1, IER2, IER5, INSIG1, JUN, JUNB, JUND, LAG3, MCL1, MXD1, NR4A1, PNP, PPP1R15A, PTMS, RHOB, SAT1, SERPINH1, SLC20A1, UBB, UBC, ZFAND2A
Column: 13073_2026_1814_MOESM3_ESM.xlsx-Robust_NMF_Programs-CPC_03_p_rank2-12_run11_6

Genes (50): ASPM, CCNB1, CDC25B, CENPE, CENPF, CENPI, CENPO, CENPU, CEP135, CIT, CKAP2, DBF4B, ECT2, ESPL1, FANCA, FANCI, H1-5, HMGB2, INCENP, IQGAP3, KIF14, KIF18B, KIF20B, KIF23, KIF2C, KIFC1, KNSTRN, KPNA2, LMNB1, MEGF6, MKI67, MXD3, NCAPD2, NCAPG, NUF2, NUSAP1, PLK1, PRC1, PSRC1, RAD54L, SMC4, SPAG5, SPC24, TACC3, TOP2A, TPX2, TROAP, UBE2C, UBE2T, ZWINT
Column: 13073_2026_1814_MOESM3_ESM.xlsx-Robust_NMF_Programs-CPC_03_p_rank2-12_run12_6

Genes (50): ABCA4, ADAM33, ADAMTSL4, ARAP1, ATP13A4, ATP6V1C2, B4GALNT4, BCO1, BEST1, C1orf116, CACNA1E, CCDC60, CCDC88B, CDHR1, CHN1, COL22A1, COL2A1, COL4A3, CSRNP3, DMBX1, DMD, DMXL1, EFR3B, ERMN, FGFR2, FLVCR2, GIGYF1, GLCCI1, GSC, ITGB8, L3MBTL1, LAMB1, MAP3K4, NAA25, NFATC4, NT5C2, OC90, PER3, PLEKHH1, RGN, SLC19A2, SLC38A11, SLC7A6, SLCO1A2, SMC6, SMIM36, TDRD9, TRPM3, ULK1, VEGFA
Column: 13073_2026_1814_MOESM3_ESM.xlsx-Robust_NMF_Programs-CPC_03_r1_rank2-12_run5_2; 13073_2026_1814_MOESM3_ESM.xlsx-Remaining_Robust_NMFs-CPC_03_r1_rank2-12_run5_2

Genes (50): APOE, AQP1, BGN, BPIFB4, CLU, COL4A1, CRABP2, CST3, CXCR4, DDIT4L, FN1, GFAP, HBA2, IFI6, IGFBP5, IGFBP7, ISG15, LAYN, LGALS3BP, MARCKSL1, MT-ATP6, MT-CO2, MT-CO3, MT-CYB, MT-ND1, MT-ND2, MT-ND3, MT-ND4, MT-ND4L, MT-ND5, MT-ND6, MT2A, NR2F1, OAS3, PARM1, PCP4, RBP1, S100A6, SERPINA3, SFRP1, SFRP5, SH3BGRL3, SPARC, SPP1, SULF1, TMSB4X, VIM, VMO1, WFIKKN2, ZFP36L2
Column: 13073_2026_1814_MOESM3_ESM.xlsx-Robust_NMF_Programs-CPC_03_r1_rank2-12_run5_3

Genes (50): ACTN1, ADAMTS9, AGRN, BCAR1, BCL9L, COL11A1, CTHRC1, DDX51, DRAM1, ENO1, EPHA2, FGFR1, FLNA, HDAC7, HERC3, HGS, HKDC1, INF2, IRAK1, IRS2, ITGA3, LTBP2, MAFK, MAP7D1, MIDN, MROH1, MYBBP1A, MYH9, NABP1, NPTXR, NUAK2, OTUD3, PFKP, PLEC, PLEKHN1, PPRC1, PUS1, SAMD4A, SBNO2, SHC1, SLC30A10, SMTN, SPHK1, SQSTM1, TRIB3, TRIM47, VARS1, VMP1, WDR74, ZGPAT
Column: 13073_2026_1814_MOESM3_ESM.xlsx-Robust_NMF_Programs-CPC_03_r1_rank2-12_run5_4; 13073_2026_1814_MOESM3_ESM.xlsx-Remaining_Robust_NMFs-CPC_03_r1_rank2-12_run5_4

Genes (49): ARC, ATG101, BAG3, CBX4, CCN1, CLIP1, CRY1, CRYAB, CYLD, DNAJB1, EGR1, FOS, GADD45B, GIPC1, HSP90AA1, HSP90AB1, HSPA1A, HSPA1B, HSPA6, HSPB1, HSPB8, HSPH1, IER2, IER5, JMJD6, JUN, JUNB, JUND, MAEA, MAFB, MAFG, MCL1, NUDC, NXT2, OSER1, PITHD1, PNP, PPP1R15A, RHOB, SCX, SERTAD1, SLC9A1, SNAPC1, SOCS3, THOC6, TSPYL2, UBB, UBC, ZFAND2A
Column: 13073_2026_1814_MOESM3_ESM.xlsx-Robust_NMF_Programs-CPC_03_r1_rank2-12_run6_4

Genes (49): C6orf118, CAPS, CCDC40, CDHR3, CFAP100, CFAP157, CFAP251, CFAP54, CFAP73, CIBAR2, CIMAP1B, CLIC4, CSPP1, DNAH7, DNAI1, DNAI3, DNALI1, DRC1, DTNA, EDAR, EFCAB6, FAM81B, FBXL13, FOXJ1, HTR2C, LRGUK, MAPK15, MFRP, MOK, ODAD1, PDE6A, PRND, RFX3, RIBC2, RSPH1, SGMS2, SLC23A2, SLC7A6, SMIM5, SOSTDC1, SPAG8, SPMIP6, TEKT2, TOGARAM2, TP73, TPPP3, TYMP, VWA5B1, ZBBX
Column: 13073_2026_1814_MOESM3_ESM.xlsx-Robust_NMF_Programs-CPC_03_r1_rank2-12_run8_3

Genes (50): AP1S2, ARHGEF10L, C1orf174, CCDC198, CCR10, CDHR5, CEMIP2, CNTNAP1, COL17A1, COL27A1, CYP2W1, ELF3, EZR, FOLR1, FOXQ1, GRB14, GULP1, HGD, HIP1R, HMGCS2, HPD, HTR2C, INAVA, IQSEC3, ITGB6, KIF12, KRT5, LAMA1, LLGL2, LTBP1, MGP, MLXIPL, NPNT, NUPR1, PDE2A, PDE6H, PLBD1, PTK2B, PTPN13, RTKN, SCTR, SELENOP, SERPINA1, SERPINF2, SLC3A1, TDRD9, TEAD2, TGFBI, TMEM37, ZNF217
Column: 13073_2026_1814_MOESM3_ESM.xlsx-Robust_NMF_Programs-CPC_03_r1_rank2-12_run8_6; 13073_2026_1814_MOESM3_ESM.xlsx-Remaining_Robust_NMFs-CPC_03_r1_rank2-12_run8_6

Genes (50): ADAMTS1, ATF3, CALCB, CHST11, CNKSR3, CTNNAL1, DDIT3, EGR3, EPAS1, ERRFI1, ETS2, F3, FADS1, FAM107B, FOSB, GADD45A, GEM, GSPT1, HSPB8, IFRD1, KDM6B, KLF6, KLHL21, LDLR, LMNA, MAFF, MAP2K3, MAT2A, MDM2, NFATC1, NFKB2, NFKBID, NR4A1, NR4A2, NR4A3, PHACTR2, PHF10, RCAN1, SAT1, SPOCD1, TGIF1, TNFRSF12A, TUFT1, UGDH, VCL, VPS37B, ZC3H12A, ZFP36, ZNF331, ZYX
Column: 13073_2026_1814_MOESM3_ESM.xlsx-Robust_NMF_Programs-CPC_03_r1_rank2-12_run11_10

Genes (50): APLP2, APOE, APP, ATP5IF1, AURKAIP1, CA2, CD63, CD74, CLU, CRABP2, CST3, DKK3, EMC10, EPHX1, GRN, GSTP1, HBA2, IFI6, IGFBP5, IGFBP7, ISG15, KCNJ13, LBH, LGALS3BP, LY6E, MGP, MT-ATP6, MT-CO2, MT-CO3, MT-CYB, MT-ND1, MT-ND2, MT-ND3, MT-ND4, MT-ND4L, MT-ND5, MT-ND6, NOG, PCP4, PDE6H, PRAP1, PSAP, RBP1, SERF2, SFRP5, SPARC, TMSB10, TMSB4X, VIM, WFDC2
Column: 13073_2026_1814_MOESM3_ESM.xlsx-Robust_NMF_Programs-CPC_03_r2_rank2-9_run3_3

Genes (50): BAG3, BTG2, CCN1, CCN2, CCNL1, CRYAB, DDIT3, DNAJB1, DNAJB4, DUSP1, DUSP2, DUSP6, EGR1, F3, FOS, FOSB, GEM, HSP90AA1, HSPA1A, HSPA1B, HSPA6, HSPB1, HSPD1, HSPE1, HSPH1, IER2, IFRD1, JUN, JUNB, JUND, KLF6, LAG3, MAFF, MAT2A, MCL1, NFKBIZ, NR4A1, NR4A3, PER1, PLK2, PPP1R15A, RCAN1, RGS2, SAT1, SERPINH1, SLC7A11, TRIB1, UBC, ZFAND2A, ZFP36
Column: 13073_2026_1814_MOESM3_ESM.xlsx-Robust_NMF_Programs-CPC_03_r2_rank2-9_run7_5

Genes (50): A2M, APOE, ATP1A2, CALD1, CD74, CDKN2B, CEBPD, COL1A2, COL3A1, COL4A1, COL4A2, CTHRC1, CXCL14, DCN, EGFL7, ELN, EMC10, FBN1, FN1, FOXD1, GPNMB, HBA2, HES4, KCTD12, LAMC3, LIMS2, LMNA, MGP, MMP2, MT-ND6, NEK6, NET1, NR2F1, NUPR1, PCDH1, PTGDS, RASGRP2, S100A1, SERPINA1, SERPING1, SMCO4, SOX4, SPARC, SPARCL1, SPTLC3, TMSB10, TMSB4X, TPM1, TSC22D3, VIM
Column: 13073_2026_1814_MOESM3_ESM.xlsx-Robust_NMF_Programs-CPC_03_r2_rank2-9_run8_2

Genes (50): ACSS1, BPIFB4, C1R, C1S, CCDC194, CHI3L1, CMPK2, COL11A2, CSF1, CTSS, DDX60L, EIF2AK2, EPSTI1, HELZ2, HERC5, HERC6, IFI27, IFI44, IFI44L, IFIH1, IFIT1, IFIT3, IRF1, IRF7, ISG15, ISG20, ITGB4, KIAA0930, MRC2, MX1, NFKB2, OAS1, OAS2, OAS3, PARP10, PARP9, PLSCR1, RIGI, RNF213, RSAD2, SAMHD1, SCNN1A, SP100, SQSTM1, STAT1, SYNM, TRIM22, UBE2L6, XAF1, ZNFX1
Column: 13073_2026_1814_MOESM3_ESM.xlsx-Robust_NMF_Programs-CPC_03_r2_rank2-9_run8_6

Genes (50): ABCA4, ARHGAP8, ATP13A4, BEST1, BMP7, C1orf116, CACNA2D4, CCDC136, CCDC159, CCDC60, CEP44, COL16A1, COL2A1, COL4A3, COL9A3, CSRNP3, DMBX1, FLVCR2, GEN1, GPCPD1, GULP1, INPP5K, KRTCAP3, LAMB1, MBD6, MDM4, NFATC4, NKTR, OC90, RAB3IP, RCCD1, RGS11, SAMD11, SLC19A1, SLC1A7, SLC38A11, SLC6A12, SLC6A13, SLC6A9, SLC7A6, SLCO1A2, SMC6, SMIM36, SRSF5, STRA6, TIA1, TRIB2, TRPM3, TTLL7, ZFYVE16
Column: 13073_2026_1814_MOESM3_ESM.xlsx-Robust_NMF_Programs-CPC_03_r2_rank2-9_run9_3; 13073_2026_1814_MOESM3_ESM.xlsx-Remaining_Robust_NMFs-CPC_03_r2_rank2-9_run9_3

Genes (48): AKAP14, ANKDD1B, ARMC3, C6orf118, CAPS, CCDC30, CCDC40, CDHR3, CFAP100, CFAP107, CFAP157, CFAP43, CFAP45, CFAP54, CFAP73, CFAP96, CFAP99, CIMAP1B, CLCNKA, DNAH6, DNAH7, DNAI1, DNALI1, DRC1, EFHC1, EFHC2, FOXJ1, HYDIN, MAPK15, NWD1, ODAD1, RFX3, RIBC2, RPGR, RSPH1, SLC12A4, SPAG17, SPAG8, TEKT2, TMEM117, TOGARAM2, TP73, TTLL10, TTLL9, UBXN11, VWA3A, VWA5B1, ZBBX
Column: 13073_2026_1814_MOESM3_ESM.xlsx-Robust_NMF_Programs-CPC_03_r2_rank2-9_run9_8

Genes (50): ABCA4, ABCC5, ABR, ACOT11, ATN1, ATP2B3, BCO1, BGN, BST2, CACNA2D4, CCNO, CD163, CD74, CDKN1B, CLU, COL2A1, CST3, DCAF8, DR1, ELN, GALNT10, GNB3, GNS, HERC3, ID1, ID3, IFI27, INPP5K, LGI1, MCOLN3, MFAP3L, MFRP, MGP, MROH7, PATJ, PLD5, PTK2B, PTP4A3, SELENBP1, SERPINF1, SERPINF2, SGK1, SLC5A6, SPARC, SPON2, STAT2, STOM, TMEM176B, TMEM72, TXNIP
Column: 13073_2026_1814_MOESM3_ESM.xlsx-Robust_NMF_Programs-CPC_04_rank2-12_run4_1; 13073_2026_1814_MOESM3_ESM.xlsx-Remaining_Robust_NMFs-CPC_04_rank2-12_run4_1

Paper: PMC13737775 (part 2 of 5)
